Gene lists read by software from the paper's tables and supplementary files (Rummagene). Names were converted to human gene symbols, whatever the organism studied; row order is not kept.

Genes (7): P2RY13, P2RX6, P2RY4, P2RY2, P2RY1, P2RY14, P2RX7
Column: fendo-11-00199.nxml--Receptor
Caption: P2Y2 and P2Y13 receptors have been described in bone marrow–derived adipocyte differentiation (37, 38) (**Table 1**)  Role of P2 receptors in adipogenic functions and energy metabolismP2Y1P2Y4P2Y14P2X6P2Y2P2Y13P2X7

Paper: PMC7247848
